Paper: PMC11098520
Gene lists read by software from the paper's tables and supplementary files (Rummagene). Names were converted to human gene symbols, whatever the organism studied; row order is not kept.

Column: pone.0303257.s002.xlsx-Essential_human_genes-Gene_Name
Genes (140): ACTB, ACTG1, ACTL6A, ACTR3, AGO2, ANAPC2, AP2M1, ATP5F1A, ATP5F1B, BPTF, BRD4, CASC3, CCT3, CDC73, CDK1, CHAF1A, CHD4, CKAP5, CNOT9, COPG1, COPS2, COPS5, CTCF, CTR9, CUL1, CUL3, DCTN1, DDB1, DDX5, DGCR8, DHX9, DICER1, DNMT1, DROSHA, DYNC1H1, EEF2, EIF3B, ESPL1, EXOC8, G6PD, GABPA, GPS1, GTF2A1, GTF3C1, HMGCR, HNRNPL, HNRNPU, HSPA5, HSPD1, ILF3, INO80, INTS2, INTS6, KIF11, KMT2D, KPNB1, LIN9, MAPKAP1, MED1, MED12, MEN1, MTOR, MYH9, NCKAP1, NIPBL, NPLOC4, NRBP1, NRF1, NUP155, NUP85, NUP98, PAFAH1B1, PDPK1, PDS5A, PKM, PLK1, POLR1B, POLR2A, PPP1CB, PPP2CA, PPP2R1A, PPRC1, PRMT1, PRMT5, PRPF19, PRPF3, PSMC3, PTPN11, RAD21, RAD51, RAE1, RAF1, RANBP2, RBBP6, RBM39, REV3L, RICTOR, RPTOR, RTF1, RUVBL2, SAP130, SETD1A, SF1, SF3A1, SF3B1, SFPQ, SHOC2, SIN3A, SMARCA4, SMARCA5, SMARCB1, SMC3, SMG1, SNRNP200, SOS1, SP1, SRF, SRRT, SRSF1, SRSF3, SRSF7, SSRP1, SYMPK, TLN1, TOP1, TPX2, TRIM28, TRRAP, UBR4, UPF1, UPF2, VCP, VPS35, WAPL, WDR1, WEE1, XAB2, XRCC5, YY1, ZBTB17

Column: pone.0303257.s002.xlsx-Largest_human_genes-Gene_Name
Genes (44): AGBL4, ANKS1B, AUTS2, CDH12, CDH13, CNTN5, CNTNAP2, CSMD1, CSMD3, CTNNA2, CTNNA3, DAB1, DCC, DLG2, DMD, DPP10, DPP6, ERBB4, EYS, FHIT, GALNTL6, GPC5, GPC6, GRID2, IL1RAPL1, IL1RAPL2, KCNIP4, LRP1B, MACROD2, MAGI2, NKAIN2, NRG1, NRG3, NRXN1, NRXN3, OPCML, PARD3B, PRKG1, PTPRD, PTPRN2, PTPRT, SGCZ, SPAG16, WWOX

Column: pone.0303257.s002.xlsx-Random_genes-Gene_Name
Genes (99): ABCC8, ADAM2, ANKIB1, ANKRD27, AP3B2, ARHGAP33, ARHGEF10, ARID1B, ATXN3, BLOC1S6, BLTP2, BNIP3L, BRF2, CALCR, CCDC124, CD79A, CDKL3, CDON, CFTR, CPQ, CSPP1, CYP51A1, DAZAP1, DLG1, DPM1, ELN, FAM120A, FAM50A, FBXL3, FGFR2, FGR, FOXP3, GDE1, GGA2, GGNBP2, GUCA1A, HEBP2, HERPUD1, HNRNPUL1, JKAMP, KAT8, KATNIP, KDM4A, KNOP1, KRT33A, LAMC2, LIMA1, LMO3, MAP4K1, MARK4, MCM4, MTFMT, NBN, NDUFAB1, NFE2L3, NOS2, OIP5, OVOL3, PAX6, PDK4, PRSS21, QKI, QPRT, QSER1, RAB11A, RAD52, RASL12, REX1BD, RHBDF1, RNF40, RSF1, SALL1, SCYL3, SKAP2, SLC22A16, SLC30A4, SLC4A1, SNX29, ST7, TAF11, TNMD, TRIM35, TRPA1, TSPAN6, UPP2, UQCRC1, URI1, USH1C, USP31, VASH1, VMP1, VPS35L, WDR37, XYLT1, YBX2, YKT6, ZFAND1, ZMYND10, ZNF263
